Paper: PMC6722470
Source: Rummagene, which extracts columns of genes from supplementary tables. Genes are given as human symbols even where the study used another organism, and not in the table's order.

Column: Table_2.docx-0-Gene
Caption: immune genes and 6 others that are significantly conserved from CXCL-8, TLR-4, and MAPKAPK3 (**Supplementary Table S2**)  Click here for additional data file
Genes (19): CD86, CD4, LY96, IL4, MAPKAPK3, IFNA1, IL18, CD1A, CSF2, IL10, IL6, IL12A, ICAM1, TLR4, MYD88, CD83, CD14, ITGAM, LBP

Column: fmicb-10-02010.nxml--miRNA_Target; Table_1.docx-0-miRNA_Target
Caption: **Table 6**  Number of concomitant miRNAs at the 3′UTR, 5′UTR and CDS regions of seven innate immune response genesCD14TLR-2TLR-4ITGAMICAM-1TNF-αLBP
Genes (19): CD4, IL4, ITGAM, MAPKAPK3, CD80, IL18, CD14, ICAM1, IL10, IL6, LY96, CD86, IL12A, TLR4, LBP, CXCL8, MYD88, CD83, CD1A

Column: fmicb-10-02010.nxml--Gene
Caption: **Table 6**  Number of concomitant miRNAs at the 3′UTR, 5′UTR and CDS regions of seven innate immune response genesCD14TLR-2TLR-4ITGAMICAM-1TNF-αLBP
Genes (20): MAPKAPK3, LBP, LY96, IL4, MYD88, TNF, CD1A, IL6, CXCL8, ICAM1, IL12A, CD14, CD80, IL10, CD86, TLR4, CD4, CD83, IL18, ITGAM

Column: fmicb-10-02010.nxml--Gene_target
Caption: **Table 6**  Number of concomitant miRNAs at the 3′UTR, 5′UTR and CDS regions of seven innate immune response genesCD14TLR-2TLR-4ITGAMICAM-1TNF-αLBP
Genes (5): CD14, TLR4, LBP, ICAM1, ITGAM
